Paper: PMC11842772
Gene lists read by software from the paper's tables and supplementary files (Rummagene). Names were converted to human gene symbols, whatever the organism studied; row order is not kept.

Column: 41467_2025_56462_MOESM5_ESM.xlsx-Gene_lists-BLCA_genes
Genes (120): AHR AKT1 APC ARID1A ARID1B ARID2 ASXL2 ATM ATRX BLM BRCA1 BRCA2 BRINP1 BRIP1 BRWD1 BTG2 CCND1 CCND3 CCNE1 CDH3 CDKN1A CDKN1B CDKN2A CDKN2B CHEK2 CREBBP CTNNB1 DDB2 E2F1 E2F3 EGFR ELF3 EP300 ERBB2 ERBB3 ERBB4 ERCC2 ERCC3 ERCC4 ERCC5 EZH2 FAM47C FANCA FANCC FANCD2 FANCE FANCF FANCG FBXW7 FGFR1 FGFR2 FGFR3 FOXA1 FOXM1 FOXQ1 GATA3 HORMAD1 HOXA1 HOXA2 HOXB1 HOXB2 HRAS IDH1 IRS4 KDM6A KLF12 KLF5 KMT2A KMT2C KMT2D KRAS MCL1 MDM2 MITF MLH1 MSH2 MSH6 MTOR MUTYH MYBL2 MYC NBN NECTIN4 NFE2L2 NOTCH1 NRAS PALB2 PIK3CA PIK3R1 PLK1 PMS1 PMS2 PPARG PRKDC PRMT5 PTCH1 PTEN RB1 RHOA RHOB RUNX3 RXRA SMARCB1 SOX4 STAG2 STAT3 SUZ12 TET2 TGFBR1 TP53 TSC1 TSC2 TXNIP TYRO3 WRN XPA XPC YWHAZ ZFP36L1 ZFP36L2

Column: 41467_2025_56462_MOESM5_ESM.xlsx-Gene_lists-COSMIC_tumor_suppressor_genes
Genes (319): ABI1 ACVR1B ACVR2A AMER1 APC APOBEC3B ARHGAP26 ARHGAP35 ARHGEF10 ARHGEF10L ARHGEF12 ARID1A ARID1B ARID2 ARNT ASXL1 ASXL2 ATM ATP1A1 ATP2B3 ATR ATRX AXIN1 AXIN2 B2M BAP1 BARD1 BAX BAZ1A BCL10 BCL11B BCL9L BCOR BCORL1 BIRC3 BLM BMPR1A BRCA1 BRCA2 BRIP1 BTG1 BTG2 BTK BUB1B CAMTA1 CARS1 CASP3 CASP8 CASP9 CBFA2T3 CBFB CBL CBLB CBLC CCDC6 CCNB1IP1 CCNC CD274 CDC73 CDH1 CDH10 CDH11 CDK12 CDKN1A CDKN1B CDKN2A CDKN2C CDX2 CEBPA CHD2 CHEK2 CIC CIITA CLTC CLTCL1 CNBP CNOT3 CNTNAP2 CPEB3 CREB3L1 CREBBP CSMD3 CTCF CTNNA1 CUL3 CUX1 CYLD DAXX DDB2 DDX10 DDX3X DICER1 DNM2 DNMT3A DROSHA EBF1 EED EIF3E ELF3 ELF4 ELL EP300 EPAS1 EPS15 ERBB4 ERCC2 ERCC3 ERCC4 ERCC5 ESR1 ETNK1 ETV6 EXT1 EXT2 EZH2 FANCA FANCC FANCD2 FANCE FANCF FANCG FAS FAT1 FAT4 FBLN2 FBXO11 FBXW7 FEN1 FES FH FHIT FLCN FOXL2 FOXO1 FOXO3 FOXO4 FUS GATA1 GATA3 GPC3 GPC5 GRIN2A HNF1A HOXA11 HOXA9 ID3 IGF2BP2 IKZF1 IKZF3 IRF4 IRS4 JAK1 KAT6B KDM5C KDM6A KEAP1 KLF4 KLF6 KMT2C KMT2D KNL1 LARP4B LATS1 LATS2 LEF1 LEPROTL1 LRIG3 LRP1B LZTR1 MAP2K4 MAP3K1 MAP3K13 MAX MED12 MEN1 MGMT MLF1 MLH1 MRTFA MSH2 MSH6 MUTYH MYH9 N4BP2 NAB2 NBN NCOA4 NCOR1 NCOR2 NDRG1 NF1 NF2 NFE2L2 NFKB2 NFKBIE NKX2-1 NOTCH1 NOTCH2 NRG1 NTHL1 NTRK1 PABPC1 PALB2 PATZ1 PAX5 PBRM1 PER1 PHF6 PHOX2B PIK3R1 PML PMS2 POLD1 POLE POLG POLQ POT1 PPARG PPP2R1A PPP6C PRDM1 PRDM2 PRF1 PRKAR1A PTCH1 PTEN PTK6 PTPN13 PTPN6 PTPRB PTPRC PTPRD PTPRK PTPRT QKI RAD17 RAD21 RAD51B RANBP2 RB1 RBM10 RECQL4 RFWD3 RHOA RHOH RMI2 RNF43 ROBO2 RPL10 RPL22 RPL5 RSPO2 RUNX1 RUNX1T1 SBDS SDHA SDHAF2 SDHB SDHC SDHD SETD1B SETD2 SFPQ SFRP4 SH2B3 SIRPA SLC34A2 SMAD2 SMAD3 SMAD4 SMARCA4 SMARCB1 SMARCD1 SMARCE1 SMC1A SOCS1 SOX21 SPEN SPOP STAG1 STAG2 STAT5B STK11 SUFU SUZ12 TBL1XR1 TBX3 TCF3 TENT5C TERT TET1 TET2 TGFBR2 TMEM127 TNFAIP3 TNFRSF14 TP53 TP63 TPM3 TRAF7 TRIM24 TRIM33 TSC1 TSC2 USP44 VHL WIF1 WNK2 WRN WT1 XPA XPC YWHAE ZBTB16 ZFHX3 ZMYM3 ZNF331 ZNRF3 ZRSR2

Column: 41467_2025_56462_MOESM5_ESM.xlsx-Gene_lists-COSMIC_oncogenes
Genes (318): A1CF ABL1 ABL2 ACKR3 ACVR1 AFDN AFF3 AFF4 AKT1 AKT2 AKT3 ALK APOBEC3B AR ARAF ARHGAP5 ARNT ATF1 ATP1A1 BCL11A BCL11B BCL2 BCL2L12 BCL3 BCL6 BCL9 BCL9L BCORL1 BIRC3 BIRC6 BMPR1A BRAF BRD3 BRD4 BTK CACNA1D CALR CARD11 CBL CBLC CCND1 CCND2 CCND3 CCNE1 CCR4 CCR7 CD28 CD74 CD79A CD79B CDH17 CDK4 CDK6 CDKN1A CHD4 CHST11 CIC CREB1 CREB3L2 CREBBP CRLF2 CRTC1 CSF1R CSF3R CTNNA2 CTNNB1 CTNND2 CUX1 CXCR4 CYSLTR2 DAXX DDB2 DDIT3 DDR2 DDX5 DDX6 DEK DGCR8 EGFR ELF4 ELK4 EPAS1 ERBB2 ERBB3 ERBB4 ERG ESR1 ETV1 ETV4 ETV5 EWSR1 EZH2 FCGR2B FCRL4 FES FEV FGFR1 FGFR2 FGFR3 FGFR4 FLI1 FLT3 FLT4 FOXA1 FOXL2 FOXO1 FOXO3 FOXO4 FOXP1 FOXR1 FSTL3 FUBP1 GATA1 GATA2 GATA3 GLI1 GNA11 GNAQ GNAS GPC3 GRM3 H3-3A H3-3B H3C2 HEY1 HIF1A HIP1 HLF HMGA1 HMGA2 HNRNPA2B1 HOXA11 HOXA13 HOXA9 HOXC11 HOXC13 HOXD11 HOXD13 HRAS IDH1 IDH2 IKBKB IKZF3 IL6ST IL7R IRF4 IRS4 JAK1 JAK2 JAK3 JUN KAT6A KAT7 KCNJ5 KDM5A KDM6A KDR KIT KLF4 KMT2A KMT2D KNSTRN KRAS LCK LEF1 LMO1 LMO2 LPP LYL1 LYN MACC1 MAF MAFB MALT1 MAML2 MAP2K1 MAP2K2 MAP2K4 MAP3K1 MAP3K13 MAPK1 MDM2 MDM4 MECOM MET MITF MLLT10 MN1 MPL MRTFA MSI2 MTCP1 MTOR MUC16 MUC4 MYB MYC MYCL MYCN MYD88 MYOD1 NCOA2 NFATC2 NFE2L2 NFKB2 NKX2-1 NOTCH1 NOTCH2 NPM1 NR4A3 NRAS NSD2 NSD3 NT5C2 NTRK1 NTRK2 NTRK3 NUP98 NUTM1 OLIG2 P2RY8 PABPC1 PAX3 PAX5 PBX1 PDCD1LG2 PDGFB PDGFRA PDGFRB PIK3CA PIK3CB PIM1 PLAG1 PLCG1 POLQ POU2AF1 POU5F1 PPM1D PRDM16 PREX2 PRKACA PRKAR1A PSIP1 PTK6 PTPN11 QKI RAC1 RAD21 RAF1 RAP1GDS1 RARA RECQL4 REL RET RHOA ROS1 RSPO3 RUNX1 RUNX1T1 SALL4 SET SETBP1 SETDB1 SF3B1 SGK1 SH3GL1 SIX1 SIX2 SKI SMO SND1 SOX2 SRC SRSF2 SRSF3 SSX1 SSX2 SSX4 STAT3 STAT5B STAT6 STIL SUZ12 SYK TAF15 TAL1 TAL2 TBL1XR1 TBX3 TCF3 TCF7L2 TCL1A TEC TERT TET1 TFE3 TFEB TLX1 TLX3 TMSB4X TNC TNFRSF17 TP53 TP63 TRIM24 TRIM27 TRRAP TSHR U2AF1 UBR5 USP6 USP8 WAS WT1 WWTR1 XPO1 ZEB1 ZNF521
